Gene lists read by software from the paper's tables and supplementary files (Rummagene). Names were converted to human gene symbols, whatever the organism studied; row order is not kept.

Genes (18): ACVR2A ARHGAP22 BAP1 CARD11 DSCAM FER1L5 HNF1A KCNAB1 KMT2A MYO18B NLGN4X NOS3 OR8H2 PSD2 SPTA1 TRIM13 USH2A ZNF727
Column: mmc1.pdf-34-Gene_name; mmc2.pdf-80-Gene_name

Paper: PMC12047472
